Source: Rummagene, which extracts columns of genes from supplementary tables. Genes are given as human symbols even where the study used another organism, and not in the table's order.

Genes (2145): A2M, A4GALT, ABCA1, ABCA13, ABCA4, ABCA6, ABCB4, ABCC1, ABCC3, ABI3, ABL2, ABRACL, ABTB3, ACAN, ACAP1, ACER2, ACOT9, ACP5, ACP6, ACSL1, ACSS3, ACTA2, ACTB, ACTG1, ACTG2, ACTN1, ACVRL1, ADA, ADAM12, ADAM19, ADAM32, ADAM8, ADAM9, ADAMDEC1, ADAMTS1, ADAMTS12, ADAMTS14, ADAMTS15, ADAMTS16, ADAMTS18, ADAMTS2, ADAMTS4, ADAMTS7, ADAMTS9, ADAMTSL1, ADAMTSL4, ADAP2, ADM, ADM2, ADORA2B, ADPGK, ADPRH, ADTRP, AEBP1, AEN, AGPAT2, AGTRAP, AHNAK2, AHR, AIF1, AIFM2, AIRE, AJUBA, AKAP12, AKR1E2, ALDH16A1, ALDH1A3, ALDH3B1, ALG2, ALG3, ALK, ALOX15B, ALOX5, ALOX5AP, ALPK1, ALPK2, ALPK3, ALS2CL, AMIGO2, AMMECR1, AMPD3, ANG, ANGPT2, ANGPTL4, ANKK1, ANO1, ANO6, ANO9, ANPEP, ANTXR2, ANXA1, ANXA13, ANXA2, AOAH, AOC3, AOX1, AP2S1, APCDD1L, APLN, APOBEC3B, APOBEC3C, APOBEC3D, APOBEC3F, APOBEC3G, APOBEC3H, APOBR, APOC2, APOL1, AQP3, AQP9, ARAP3, ARF4, ARF6, ARHGAP10, ARHGAP15, ARHGAP18, ARHGAP27, ARHGAP29, ARHGAP30, ARHGAP4, ARHGAP9, ARHGDIB, ARHGEF19, ARHGEF5, ARID3A, ARID5A, ARL11, ARL4C, ARPC1B, ARPC2, ARPC5, ARRDC3, ARRDC4, ARSD, ARSI, ARSJ, ASB9, ASGR2, ASL, ASPN, ASS1, ATF3, ATF5, ATG9B, ATP11C, ATP13A3, ATP1A1, ATP2A3, ATP6V1C2, ATP7A, ATP8B1, ATP8B3, AURKA, AVPR1A, AZGP1, B2M, B3GNT2, B3GNT5, B3GNT8, B4GALT1, B4GALT5, BACE2, BACH1, BAIAP2L1, BAK1, BARX1, BATF, BATF3, BAX, BCAT1, BCL10, BCL2A1, BCL2L12, BCL3, BDKRB2, BET1, BET1L, BGN, BHLHA15, BHLHE40, BICC1, BIN3, BIRC3, BLVRB, BMAL2, BMF, BMP1, BMP8B, BNC2, BRI3, BST1, BST2, BTBD19, BTG1, C11orf24, C11orf96, C16orf54, C17orf107, C19orf38, C1QA, C1QB, C1QC, C1QTNF1, C1QTNF6, C1R, C1RL, C1S, C1orf162, C1orf54, C2, C2CD2, C2CD4B, C3, C3AR1, C3orf52, C3orf80, C5AR1, C5AR2, C6orf141, C7, CA12, CA3, CA9, CABP4, CACNA2D4, CALD1, CALHM2, CALR, CALU, CAMK1, CANT1, CAPG, CAPN12, CAPN5, CAPZA1, CARD16, CARD6, CARD9, CASP1, CASP4, CASP5, CASP6, CASP7, CASP8, CASS4, CAST, CASZ1, CATSPER1, CAV1, CAV2, CBLN3, CCDC102A, CCDC102B, CCDC71L, CCDC8, CCDC9, CCIN, CCL2, CCL20, CCL4, CCL5, CCL8, CCNO, CCR1, CCR2, CCR5, CCR7, CCRL2, CD109, CD14, CD151, CD163, CD163L1, CD164, CD1D, CD2, CD200R1, CD209, CD226, CD244, CD247, CD248, CD27, CD274, CD276, CD28, CD2AP, CD300A, CD300C, CD300E, CD300LB, CD300LF, CD33, CD36, CD3D, CD3E, CD3G, CD4, CD40, CD44, CD48, CD5, CD52, CD53, CD55, CD58, CD6, CD63, CD69, CD7, CD72, CD74, CD79A, CD79B, CD80, CD86, CD8A, CD8B, CD93, CD96, CDC42EP3, CDC42EP5, CDC50B, CDCA2, CDCA4, CDCP1, CDH11, CDH5, CDKN1A, CDKN2A, CDKN2B, CDKN3, CDR2, CEACAM1, CEACAM21, CEBPB, CEBPD, CELSR1, CENPW, CEP112, CEP55, CERS2, CES1, CFD, CFH, CFI, CFLAR, CH25H, CHEK2, CHI3L1, CHI3L2, CHIT1, CHL1, CHODL, CHPF, CHPF2, CHRDL2, CHRNA1, CHRNA9, CHRNE, CHST13, CHST2, CHSY1, CHSY3, CIITA, CILP, CILP2, CIMAP1B, CIMAP1C, CISH, CITED1, CITED2, CKAP4, CLCF1, CLCNKB, CLDN1, CLDN23, CLDN7, CLEC10A, CLEC11A, CLEC12A, CLEC14A, CLEC17A, CLEC18B, CLEC18C, CLEC2B, CLEC4A, CLEC4E, CLEC5A, CLEC7A, CLIC1, CLIC2, CLIC3, CLIC4, CLIC6, CLMP, CMKLR1, CMTM2, CMTM3, CMTM6, CMTM7, CNIH3, CNIH4, CNN1, CNN2, CNOT12, CNR1, CNTNAP3, CNTNAP3B, COL11A1, COL12A1, COL13A1, COL14A1, COL15A1, COL18A1, COL19A1, COL1A1, COL1A2, COL22A1, COL23A1, COL24A1, COL27A1, COL3A1, COL4A1, COL4A2, COL5A1, COL5A2, COL6A1, COL6A2, COL6A3, COL7A1, COL8A1, COL8A2, COLEC11, COLEC12, COLGALT1, COPZ2, CORIN, COXFA4L2, CP, CPA4, CPD, CPED1, CPM, CPQ, CPVL, CPXM1, CPXM2, CR1, CRABP2, CREB3L1, CREB3L2, CREG1, CREM, CRIM1, CRISPLD2, CRTAM, CRTAP, CRYBB1, CSAG1, CSF1, CSF1R, CSF2RB, CSF3R, CST7, CSTA, CSTB, CTBS, CTHRC1, CTLA4, CTSA, CTSB, CTSC, CTSD, CTSK, CTSL, CTSS, CTSW, CTSZ, CUL7, CXCL1, CXCL10, CXCL11, CXCL12, CXCL13, CXCL14, CXCL16, CXCL2, CXCL3, CXCL5, CXCL9, CXCR2, CXCR3, CXCR4, CXCR6, CYB561, CYB5R1, CYBA, CYBB, CYP19A1, CYP1B1, CYP24A1, CYP2S1, CYTH4, CYTIP, DAB2, DACT1, DAPK3, DAPP1, DCBLD2, DCLK3, DCN, DCUN1D3, DDIT3, DDIT4, DDOST, DEF6, DENND1C, DENND2D, DENND3, DEPDC1, DERL3, DES, DEXI, DHH, DIO3, DIRAS3, DKK1, DKK2, DLC1, DLL4, DMC1, DMRTA2, DNAH11, DNAJB1, DNAJC3, DNAJC5B, DNASE1L1, DOCK2, DOCK6, DOK1, DOK2, DOK3, DPP4, DPY19L1, DPYD, DRAM1, DRAXIN, DSC2, DSE, DSG2, DTX2, DUSP1, DUSP2, DUSP23, DUSP4, DUSP5, DUSP6, DYNLT3, DYNLT4, DYRK3, DYSF, E2F7, EBF2, ECE1, ECM1, EDA2R, EDEM1, EDEM2, EDNRA, EFCAB13, EFEMP1, EFEMP2, EFNA1, EFNA4, EFNB2, EGFL6, EGFLAM, EGR1, EGR2, EGR3, EHBP1L1, EHD2, EHD4, EIF4A1, EIF4EBP1, ELANE, ELF3, ELF4, ELK3, ELL, ELL2, EMB, EMILIN1, EMILIN2, EMP1, EMP2, EMP3, EN1, ENG, ENO1, ENPEP, ENPP1, ENTPD7, EOGT, EOMES, EPAS1, EPCIP, EPHA1, EPHA2, EPHA3, EPHB4, EPHX3, EPS8L1, EPS8L2, ERAP2, ERI1, ERN1, ERP27, ERRFI1, ESM1, ESPN, ESPNL, ESR2, ESYT1, ETS1, ETV6, ETV7, EVA1A, EVA1B, EVC, EVC2, EXOC3L1, EXOC3L2, EXT2, EYA4, F12, F13A1, F2RL3, F3, FABP4, FABP5, FADD, FAH, FAM110C, FAM114A1, FAM167B, FAM177B, FAM180A, FAM20A, FAM20C, FAM43A, FAM78B, FAP, FAS, FAT2, FBLIM1, FBLN1, FBLN2, FBLN5, FBLN7, FBN1, FBN2, FBP1, FBXL13, FBXL8, FBXO32, FBXO39, FCER1A, FCER1G, FCGBP, FCGR1A, FCGR2A, FCGR2B, FCGR3A, FCGR3B, FCGRT, FCHSD1, FCN1, FCN3, FCRL6, FCRLB, FEM1C, FER1L5, FERMT3, FES, FGF11, FGF18, FGFBP2, FGFR1, FGFRL1, FGL1, FGL2, FGR, FHIP1A, FHL2, FHL3, FHOD1, FILIP1L, FKBP10, FKBP11, FKBP1C, FKBP5, FKBP7, FKBP9, FLNA, FLNB, FLNC, FLVCR2, FMN1, FMNL1, FMO1, FMOD, FN1, FNDC1, FNDC3B, FOLR2, FOS, FOSB, FOSL1, FOSL2, FOXC2, FOXD2, FOXL1, FOXS1, FPR1, FPR2, FPR3, FREM2, FRMD8, FRRS1, FRZB, FSCN2, FST, FSTL1, FSTL3, FTH1, FTL, FUCA1, FUCA2, FUOM, FURIN, FUT7, FXYD5, FYCO1, FZD1, FZD5, FZD6, FZD7, FZD8, G0S2, GAA, GABRE, GADD45A, GADD45B, GAL, GALM, GALNT12, GALNT2, GALNT5, GAP43, GAPDH, GAPT, GAS2, GATA3, GBA1, GBE1, GBGT1, GBP1, GBP2, GBP5, GCH1, GCKR, GCLM, GCNT1, GDF15, GDF5, GEM, GFI1, GFPT2, GGACT, GGN, GGT5, GIMAP1, GIMAP5, GIMAP6, GIPC2, GJA3, GJA4, GJB2, GJC1, GK, GLA, GLB1, GLI1, GLIPR1, GLIS3, GLRX, GLT8D2, GMFG, GNA15, GNAT2, GNG11, GNG5, GNLY, GNRH1, GNS, GPAT2, GPBAR1, GPC1, GPC3, GPC4, GPNMB, GPR132, GPR141, GPR157, GPR160, GPR183, GPR3, GPR39, GPR4, GPR65, GPR84, GPRC5A, GPRIN3, GPSM3, GPX1, GPX3, GPX7, GPX8, GRAP, GRAP2, GRB10, GRIN3B, GRN, GRWD1, GSAP, GSC, GSDMA, GSDMD, GSTO1, GTPBP2, GUSB, GXYLT2, GYPC, GYS1, GZMA, GZMB, GZMH, H6PD, HAAO, HAMP, HAP1, HAPLN3, HAPSTR1, HAS1, HAS2, HAS3, HAUS7, HAVCR2, HBA1, HBA2, HBB, HBEGF, HCAR2, HCK, HCLS1, HCST, HDAC7, HDHD3, HEATR3, HELB, HEXA, HEXB, HEYL, HFE, HGD, HGF, HHIPL2, HIC1, HILPDA, HIPK3, HIVEP3, HK2, HK3, HLA-A, HLA-B, HLA-C, HLA-DMA, HLA-DMB, HLA-DOA, HLA-DPA1, HLA-DPB1, HLA-DQA1, HLA-DQA2, HLA-DQB1, HLA-DRA, HLA-DRB1, HLA-DRB5, HLA-F, HLX, HMCN1, HMCN2, HMGA1, HMGA2, HMOX1, HOXB2, HOXB7, HOXC6, HP, HPD, HRH1, HRH2, HS3ST3A1, HS3ST3B1, HSD3B7, HSH2D, HSP90B1, HSPA1B, HSPA5, HSPA6, HSPB1, HSPB7, HSPG2, HTATIP2, HTR1D, HTR7, HTRA3, HTRA4, HYAL2, HYCC1, HYOU1, IBSP, ICAM1, ICAM3, ICOSLG, IDO1, IER2, IER3, IER5, IER5L, IFFO2, IFI16, IFI30, IFITM1, IFITM2, IFITM3, IFNGR2, IFRD2, IGF2, IGF2BP2, IGF2BP3, IGF2R, IGFBP2, IGFBP3, IGFBP4, IGFBP5, IGFBP6, IGFBP7, IGFLR1, IKBIP, IKBKE, IL10, IL10RA, IL11, IL12RB1, IL13RA1, IL13RA2, IL15, IL15RA, IL16, IL17RA, IL18, IL18R1, IL18RAP, IL1A, IL1B, IL1R1, IL1R2, IL1RAP, IL1RN, IL20RB, IL21R, IL23A, IL27RA, IL2RA, IL2RB, IL2RG, IL32, IL33R, IL4I1, IL4R, IL6, IL6R, IL7, IL7R, IMPA2, IMPDH1, INHBA, INSRR, IQGAP1, IRAK2, IRAK3, IRF1, IRF4, ISG20, ISLR, ITGA1, ITGA10, ITGA11, ITGA2, ITGA3, ITGA4, ITGA5, ITGA7, ITGA8, ITGAM, ITGB1, ITGB2, ITGB5, ITGB7, ITGBL1, ITIH2, ITIH3, ITK, ITPKC, ITPR3, ITPRIP, ITPRIPL1, ITPRIPL2, JAK3, JPH1, JPH2, JUN, JUNB, JUP, KANK2, KCNE1, KCNE3, KCNE4, KCNJ15, KCNJ8, KCNK13, KCNK15, KCNK5, KCNK6, KCNN4, KCNQ1, KCP, KCTD10, KCTD9, KDELR1, KDELR2, KDELR3, KHNYN, KIAA0040, KIAA1217, KIF20A, KIRREL2, KISS1R, KL, KLF10, KLF11, KLF17, KLF5, KLF6, KLHDC7B, KLHL6, KLRB1, KLRD1, KMO, KRT18, KRT7, KRT75, KRT8, KRT80, KRT86, KYNU, LACTB, LAIR1, LAMA2, LAMA4, LAMA5, LAMB1, LAMB2, LAMB3, LAMB4, LAMC1, LAMC2, LAMC3, LAMP3, LAPTM5, LATS2, LAYN, LBH, LBX2, LCK, LCP1, LCP2, LCTL, LDHA, LDLR, LEF1, LEFTY2, LGALS1, LGALS2, LGALS3, LGALS3BP, LGMN, LHFPL2, LIF, LILRA5, LILRA6, LILRB1, LILRB2, LILRB3, LILRB4, LILRB5, LIMK1, LIMS1, LMAN1, LMAN2, LMNA, LOX, LOXL1, LOXL2, LOXL3, LOXL4, LPAR6, LPL, LPP, LRG1, LRRC15, LRRC2, LRRC25, LRRC3, LRRC32, LRRN4CL, LSMEM1, LST1, LTB, LTB4R, LTBP1, LTBP2, LTBP3, LTBR, LTF, LUM, LURAP1L, LXN, LY75, LY9, LY96, LYN, LYPD3, LYVE1, LYZ, LZTS1, MACC1, MAF, MAFB, MAFF, MAFK, MAGT1, MALT1, MAMDC2, MAN1A1, MAN1C1, MAN2A1, MAN2B1, MANBA, MANF, MAP2K3, MAP3K6, MAP3K7CL, MAP3K8, MAPK13, MAPKAPK2, MARCO, MARVELD1, MATN4, MBD2, MBOAT1, MCAM, MCHR1, MCL1, MCOLN2, MCTP2, MDK, MDM2, MEDAG, MEFV, MEI1, MEST, MET, METRNL, MFAP2, MFAP4, MFAP5, MFSD1, MFSD12, MFSD2B, MGAM, MGAT1, MGAT4B, MGP, MGST1, MICA, MICALL2, MICB, MILR1, MKNK2, MLKL, MLPH, MME, MMP1, MMP11, MMP14, MMP19, MMP2, MMP7, MMP9, MMRN1, MMRN2, MNDA, MNMIP1, MOCOS, MOXD1, MPEG1, MPP4, MPZ, MPZL2, MPZL3, MR1, MRC2, MREG, MRGPRF, MRPL17, MRPS24, MS4A14, MS4A4A, MS4A4E, MS4A6A, MS4A7, MSANTD3, MSC, MSLN, MSN, MSR1, MT1A, MT1G, MT1H, MT1X, MT2A, MTFP1, MTHFD1L, MTMR11, MUC1, MUC12, MVP, MX2, MXD1, MXRA5, MXRA7, MXRA8, MYADM, MYBPC2, MYBPC3, MYBPH, MYC, MYD88, MYH9, MYL12A, MYL4, MYL6, MYL9, MYO1B, MYO1C, MYO1E, MYO1F, MYO1G, MYO5B, MYO7A, MYOF, MZB1, NAALADL2, NAB2, NABP1, NAGA, NAGS, NAIP, NAMPT, NAT1, NBL1, NCF1, NCF2, NCF4, NCKAP1L, NCMAP, NDRG1, NEDD9, NEK6, NES, NEU1, NEURL3, NFAM1, NFATC4, NFE2L3, NFIL3, NFKB1, NFKB2, NFKBIA, NFKBID, NFKBIE, NFKBIZ, NGF, NGFR, NID1, NID2, NKG7, NKX2-5, NKX3-1, NKX6-1, NLRC4, NLRP12, NLRP3, NMUR1, NNMT, NOD1, NOD2, NOL3, NOP10, NOS2, NOS3, NOTCH3, NOX4, NPAS2, NPC1L1, NPC2, NPR1, NPTX2, NQO1, NR2F2, NR4A2, NR4A3, NR5A2, NRIP1, NRN1, NRP1, NRP2, NTAN1, NTNG1, NTRK1, NUAK2, NUCB1, NXF3, NXPH4, NXT1, OAF, OCIAD2, OGN, OLFML1, OLFML2A, OLFML2B, OLFML3, OPN3, OR51E1, OSBPL10, OSBPL3, OSCAR, OSGIN1, OSM, OSMR, OSR1, OSR2, OSTC, OSTF1, OXER1, OXTR, P2RX4, P2RY6, P4HA1, P4HA2, P4HA3, P4HB, PABPC1L, PALLD, PAM, PAPPA, PAPPA2, PAPSS2, PARP15, PARVB, PARVG, PAX8, PCDH12, PCDH18, PCED1B, PCK2, PCOLCE, PCOLCE2, PCSK1, PCSK5, PDCD1, PDCD1LG2, PDE4C, PDE6G, PDGFD, PDGFRB, PDGFRL, PDIA3, PDIA4, PDIA5, PDIA6, PDK1, PDK3, PDLIM1, PDLIM4, PDLIM7, PDPN, PDZK1IP1, PEAR1, PELO, PERP, PFKFB4, PFN1, PGK1, PGM2L1, PHC2, PHLDA2, PHLDA3, PHLDB2, PHOSPHO1, PI15, PI3, PI4K2B, PIEZO1, PIGT, PIK3AP1, PIK3CD, PIK3CG, PIK3R5, PIK3R6, PILRA, PIM1, PIM3, PITX1, PKD2, PKM, PLA2G15, PLA2G2A, PLA2G5, PLA2R1, PLAG1, PLAGL1, PLAT, PLAU, PLAUR, PLB1, PLBD1, PLBD2, PLCB2, PLCG2, PLEK, PLEK2, PLEKHA4, PLEKHG1, PLEKHG2, PLEKHG6, PLEKHN1, PLEKHO2, PLEKHS1, PLIN2, PLIN3, PLK3, PLOD1, PLOD2, PLOD3, PLP2, PLS3, PLSCR1, PLTP, PLVAP, PLXDC1, PLXNA1, PLXNB2, PLXND1, PMAIP1, PMEL, PMEPA1, PMFBP1, PMM2, PNP, PODNL1, PODXL, POFUT2, POLD4, POPDC2, POSTN, PPFIBP1, PPIB, PPIC, PPP1R15A, PPP1R18, PPP1R3B, PRDM1, PRDX4, PRELID2, PRF1, PRG4, PRICKLE1, PRICKLE3, PRLR, PROCR, PROS1, PROSER2, PRPH, PRPS2, PRR16, PRRX1, PRRX2, PRSS23, PRSS36, PSD4, PSMA6, PSMB10, PSMB8, PSORS1C1, PSRC1, PSTPIP2, PTAFR, PTBP3, PTCHD4, PTGER1, PTGER2, PTGER4, PTGES, PTGFR, PTGFRN, PTGIR, PTGIS, PTGR1, PTGS1, PTGS2, PTHLH, PTK7, PTP4A3, PTPN1, PTPN12, PTPN14, PTPN2, PTPN22, PTPN6, PTPN7, PTPN9, PTPRC, PTPRH, PTPRU, PTX3, PVR, PXDN, PXDNL, PXN, PYCARD, PYGL, QPCTL, QSOX1, RAB11FIP1, RAB13, RAB17, RAB20, RAB27A, RAB32, RAB34, RAB38, RAB3D, RAB42, RAB43, RAC2, RAG1, RAI14, RAP1B, RAP2B, RAP2C, RAPH1, RARRES1, RARRES2, RASAL3, RASEF, RASGRP4, RASSF3, RASSF5, RBM47, RBMS1, RBP5, RBPMS, RCAN1, RCN3, RDH10, REEP4, REL, RELB, RELT, RENBP, REXO2, RFTN1, RFX8, RGS1, RGS16, RGS17, RGS18, RGS19, RGS2, RGS3, RGS6, RHBDF1, RHBDF2, RHBG, RHOD, RHOH, RHOJ, RIN1, RIN3, RIPK1, RIPK3, RNASE1, RNASE2, RNASE3, RNASE6, RNASET2, RND3, RNF128, RNF135, RNF144B, RNF149, RNF152, RNF19B, ROR1, ROR2, RPL17, RPL39L, RPN2, RPS10, RPS6KA1, RPS6KA3, RRAD, RRAS, RRBP1, RREB1, RSPH9, RUNX1, RUNX2, RUNX3, S100A10, S100A11, S100A16, S100A4, S100A6, S100A8, S100A9, S1PR2, S1PR4, SAA1, SACK1G, SALL4, SAMD3, SAMSN1, SASH3, SAT1, SBNO2, SCARF1, SCIMP, SCIN, SCML1, SCN7A, SCN9A, SCNN1B, SCNN1G, SCO2, SCPEP1, SDC1, SDC2, SDF2L1, SDF4, SDK1, SDS, SEC24A, SEC24D, SEC31A, SEC61A1, SEC61G, SECTM1, SEL1L3, SEMA3A, SEMA3C, SEMA3F, SEMA7A, SERINC2, SERPINA1, SERPINA3, SERPINA5, SERPINB1, SERPINB6, SERPINB8, SERPINB9, SERPINE1, SERPINF1, SERPING1, SERPINH1, SERTAD1, SERTAD3, SESN2, SFN, SFRP4, SGCE, SGMS2, SH2B3, SH2D1A, SH2D2A, SH2D3A, SH2D4A, SH3BGRL3, SH3BP5, SH3PXD2B, SH3TC1, SHB, SHC1, SHCBP1, SHH, SHISA5, SHKBP1, SHQ1, SIAH2, SIGLEC1, SIGLEC10, SIGLEC12, SIGLEC14, SIGLEC7, SIGLEC9, SIK1, SIL1, SIPA1, SIRPB1, SIRPB2, SIT1, SIX2, SIX5, SKAP1, SLA, SLA2, SLAIN2, SLAMF1, SLAMF6, SLAMF7, SLAMF8, SLAMF9, SLC10A3, SLC10A6, SLC11A1, SLC12A7, SLC15A3, SLC16A10, SLC16A12, SLC16A13, SLC16A3, SLC16A5, SLC16A6, SLC17A9, SLC1A5, SLC20A1, SLC25A19, SLC25A24, SLC25A37, SLC25A43, SLC26A2, SLC27A3, SLC29A1, SLC2A1, SLC2A10, SLC2A3, SLC2A4RG, SLC2A5, SLC2A9, SLC30A7, SLC34A2, SLC35C1, SLC35D1, SLC35D2, SLC35E4, SLC36A1, SLC37A2, SLC38A6, SLC39A1, SLC39A14, SLC39A4, SLC39A7, SLC39A8, SLC43A3, SLC4A7, SLC50A1, SLC52A1, SLC5A9, SLC67A1, SLC6A6, SLC7A7, SLC7A8, SLC9A1, SLC9D1, SLCO2B1, SLCO4A1, SLFN11, SLN, SLPI, SMAD6, SMAGP, SMIM1, SMOC2, SMPDL3A, SMS, SMTN, SMTNL2, SMYD2, SNAI1, SNAI2, SNED1, SNTB2, SNX10, SNX20, SNX9, SOAT1, SOCS1, SOCS3, SOD2, SOD3, SP100, SP140L, SP6, SPAG4, SPATS2L, SPHK1, SPI1, SPIDR, SPINT1, SPOCD1, SPON2, SPP1, SPPL2A, SPRED3, SPRY1, SPRY2, SPRY4, SPSB1, SPTY2D1, SQSTM1, SRD5A1, SRF, SRGN, SRPX, SRPX2, SSC5D, SSR3, ST14, ST3GAL1, ST8SIA4, STAB1, STAC, STAC3, STARD5, STAT3, STAT5A, STAT6, STC1, STC2, STEAP1, STEAP3, STEAP4, STK10, STK17A, STK3, STK32B, STK40, STRA6, STX11, STXBP2, SUCNR1, SUMF1, SURF4, SUSD2, SVEP1, SVIL, SWAP70, SYCE1L, SYCE3, SYDE1, SYDE2, SYK, SYNC, SYNGR2, SYNPO, SYTL1, SYTL2, SYTL3, SYTL5, TACSTD2, TAGLN, TAGLN2, TAPBP, TASL, TASP1, TAX1BP3, TBC1D10C, TBC1D2B, TBC1D8, TBC1D8B, TBL2, TBX1, TBX15, TBX18, TBX19, TBX2, TBXA2R, TBXAS1, TC2N, TCEA3, TCIRG1, TDO2, TEAD2, TEAD3, TEAD4, TEC, TES, TEX26, TFAP2C, TFEC, TFPI, TFPI2, TFR2, TG, TGFB1, TGFB1I1, TGFB2, TGFB3, TGFBI, TGFBR2, TGIF1, TGM2, THBD, THBS1, THBS2, THEMIS2, THSD7B, TIFA, TIMP1, TIPARP, TIPE3, TK1, TLCD2, TLN1, TLR1, TLR2, TLR8, TM4SF1, TMBIM1, TMC8, TMCO4, TMED3, TMED9, TMEM106A, TMEM132E, TMEM150B, TMEM154, TMEM158, TMEM176A, TMEM176B, TMEM200B, TMEM214, TMEM217, TMEM255B, TMEM26, TMEM37, TMEM39A, TMEM43, TMEM45A, TMEM70, TMEM71, TMEM87B, TMPPE, TMSB10, TMSB4X, TMT1B, TNC, TNFAIP2, TNFAIP3, TNFAIP6, TNFAIP8, TNFRSF10A, TNFRSF10B, TNFRSF10C, TNFRSF10D, TNFRSF11A, TNFRSF11B, TNFRSF12A, TNFRSF14, TNFRSF18, TNFRSF1A, TNFRSF1B, TNFRSF4, TNFRSF8, TNFSF10, TNFSF14, TNFSF15, TNFSF4, TNFSF8, TNIP1, TNNI2, TOR4A, TP63, TPBG, TPI1, TPM1, TPM2, TPM3, TPM4, TPP1, TPRG1, TPST1, TPST2, TRABD2B, TRADD, TRAF3IP3, TRAF5, TRAM1, TRAM2, TREM1, TRH, TRIB1, TRIB3, TRIM21, TRIM38, TRIM56, TRIM58, TRIM61, TRIP10, TRIP6, TRPC6, TRPM2, TRPM4, TRPM8, TRPV2, TRPV4, TSHZ2, TSHZ3, TSKU, TSLP, TSPAN2, TSPAN4, TSPAN9, TSPO, TTC38, TTC39A, TTC39B, TTC39C, TUBA1C, TUBB1, TUBB6, TWF2, TWIST1, TWIST2, TXN, TXNDC5, TYMP, TYROBP, UACA, UAP1, UBASH3B, UFSP1, UGCG, ULBP1, ULBP2, ULBP3, UNC5B, UNC93B1, UPP1, VAMP5, VAMP8, VASN, VASP, VAV1, VCL, VDR, VEGFA, VEGFC, VENTX, VGF, VGLL3, VIM, VKORC1, VLDLR, VMO1, VMP1, VNN1, VNN2, VOPP1, VRK2, VSIG4, VWA1, VWF, WAS, WDR1, WEE1, WIPI1, WNK4, WNT10A, WNT2, WNT4, WTAP, WTIP, WWTR1, XBP1, XIRP1, YBX3, ZAP70, ZBTB42, ZBTB7B, ZC3H12A, ZC3H12D, ZC3HAV1L, ZDHHC12, ZDHHC18, ZDHHC5, ZFP36, ZFP36L2, ZNF185, ZNF215, ZNF217, ZNF267, ZNF385D, ZNF395, ZNF436, ZNF460, ZNF600, ZNF697, ZNF888, ZP3, ZYX
Column: Table2.xlsx-Supplementary_Table_7-BulkMES2-Up-DEGs

Genes (1695): AASDH, AASS, ABCA1, ABCB7, ABCC3, ABCD3, ABHD14B, ABHD2, ABHD3, ABHD4, ABL1, ACKR3, ACLY, ACOT9, ACOX2, ACSS3, ACTL6A, ACTMAP, ADAM12, ADAM17, ADAM9, ADAMTS5, ADAMTS9, ADAP2, ADGRE5, ADGRG1, ADGRL4, ADM, ADORA3, AEBP1, AFAP1L1, AGO2, AGPAT5, AGTRAP, AHCY, AHR, AJUBA, AK2, ALDH3A2, ALG6, ALKBH2, ALOX5AP, ALPK3, ALYREF, AMMECR1L, ANGPT2, ANGPTL2, ANKRD36B, ANO6, ANP32B, ANTXR2, ANXA1, ANXA2, ANXA2R, ANXA4, ANXA5, AP1S2, APH1A, APOBEC3B, APOC1, APOE, APRT, AQP1, AR, ARC, ARF4, ARF6, ARFIP1, ARHGAP18, ARHGAP42, ARHGDIB, ARHGEF26, ARHGEF40, ARHGEF6, ARID2, ARL13B, ARL4A, ARL6IP6, ARPC1B, ARRDC3, ARRDC4, ARSJ, ASAP3, ASCC3, ASCL1, ASF1B, ASPM, ATAD2, ATF7IP, ATP10D, ATP11C, ATP13A1, ATP6V0E1, ATRAID, AURKA, AURKB, AVIL, AZGP1, B2M, B3GNT5, BACE2, BANF1, BARD1, BAX, BAZ1A, BBOX1, BBX, BCAN, BCAT1, BCHE, BCL2A1, BCL6, BEST3, BFAR, BGN, BICD1, BIRC5, BLM, BLMH, BMP2, BNIP2, BOC, BORA, BRAT1, BRCA1, BRCA2, BRD2, BRI3, BRIP1, BST2, BTG1, BTG3, BTN3A2, BTN3A3, BUB1B, BUD13, BZW1, C1QA, C1QB, C1QC, C1QTNF5, C1R, C1RL, C1S, C1orf162, C1orf226, C1orf54, C2orf68, C3, C4B_2, C5AR1, C7orf57, CA12, CA3, CA9, CALCRL, CALD1, CALR, CALU, CAPG, CAPN2, CAPN5, CARD16, CARD8, CASP1, CASP3, CASP6, CASP7, CAV1, CAVIN1, CBFB, CBX3, CCDC102B, CCDC167, CCDC50, CCDC80, CCDC9B, CCN1, CCN2, CCN4, CCNA2, CCNB1, CCND1, CCND2, CCNG1, CCT6A, CCZ1B, CD14, CD151, CD163, CD164, CD248, CD276, CD44, CD58, CD63, CD74, CD93, CD99, CDC20, CDC25B, CDC42EP4, CDC6, CDCA3, CDCA4, CDCA5, CDCA7, CDCA7L, CDCA8, CDH11, CDH2, CDH5, CDK1, CDK2, CDK2AP1, CDK4, CDK6, CDKN1A, CDKN2C, CDKN3, CEBPB, CEBPD, CEBPG, CENPB, CENPE, CENPF, CENPH, CENPK, CENPL, CENPM, CENPU, CEP135, CEP55, CERS1, CFAP126, CFAP300, CFAP96, CFH, CFHR1, CFI, CHD1, CHD4, CHD9, CHEK1, CHI3L1, CHI3L2, CHIC2, CHMP2A, CHRNA9, CHST14, CHST9, CHSY1, CIAO2A, CIB1, CIMAP3, CKAP2L, CKAP4, CKLF, CKLF-CMTM1, CKS1B, CKS2, CLDN12, CLEC18A, CLEC2B, CLEC5A, CLHC1, CLIC1, CLIC4, CLN5, CLPP, CMTM3, CMTM6, CMTR2, CNGA3, CNN3, COL15A1, COL18A1, COL1A1, COL1A2, COL28A1, COL3A1, COL4A1, COL4A2, COL5A1, COL5A2, COL6A1, COL6A2, COL6A3, COL8A1, COLGALT1, CORO1C, COTL1, COX20, COXFA4L2, CP, CPNE1, CPNE2, CPNE3, CPSF3, CPSF4, CPVL, CPXM1, CRIP1, CRISPLD1, CRLS1, CRTAP, CRY1, CRYZ, CSK, CSNK1A1, CSPG4, CSRP2, CSTA, CTBS, CTDSP1, CTDSP2, CTHRC1, CTNNA1, CTNNAL1, CTPS2, CTSC, CTSL, CTSO, CTSS, CXCL10, CXCL11, CXCL16, CXCR4, CYBA, CYBC1, CYBRD1, CYFIP1, CYP20A1, CYP27B1, CYTL1, DAD1, DAG1, DAP, DARS1, DBF4, DBI, DCAF12, DCAF13, DCHS1, DCPS, DDAH2, DDB2, DDIAS, DDIT4, DDOST, DDR2, DDX17, DDX39A, DDX55, DDX56, DDX60, DDX60L, DECR1, DEK, DENND2A, DENND2B, DEPDC1, DEPDC1B, DEPP1, DERA, DESI2, DHFR, DHRS13, DHRSX, DHX40, DHX9, DIRAS3, DISP1, DKK1, DLGAP5, DMRTA2, DNAAF5, DNAJB1, DNAJB11, DNAJB6, DNAJC3, DNALI1, DNASE2, DNMT1, DONSON, DPH3, DPM3, DPP3, DPY19L3, DPYD, DPYSL3, DRAM1, DRAM2, DSEL, DTL, DTNA, DTX3L, DTYMK, DUSP12, DUSP4, DUSP6, DYNC2I2, DYNLT1, E2F6, E2F7, E2F8, EBF4, EBPL, ECI1, ECI2, ECM2, ECSCR, EDEM2, EDNRA, EDNRB, EEA1, EEF1AKMT3, EFEMP1, EFEMP2, EFHC1, EGFR, EIF3B, EIF3C, EIF3D, EIF3E, EIF3G, EIF4EBP1, EIF4G1, ELF1, ELK3, ELN, EME1, EMILIN1, EMILIN3, EMP1, EMP3, EN1, EN2, ENKD1, ENPEP, ENTPD1, EPCIP, EPS8, ERAP2, ERI1, ESF1, ESM1, ESPL1, ETAA1, ETS1, ETV1, ETV6, EVA1C, EVI2B, EXOSC8, EYA2, EZH2, F11R, F13A1, F2R, F2RL1, FABP7, FADD, FAM111A, FAM114A1, FAM114A2, FAM234A, FANCI, FAS, FAT1, FBL, FBLIM1, FBXO32, FBXO5, FCER1G, FCGBP, FCGR2A, FCGR2B, FCGR3B, FCGRT, FDXR, FEM1C, FERMT2, FERMT3, FGFBP2, FGL2, FHL1, FIBIN, FIGN, FILIP1L, FIRRM, FJX1, FKBP10, FKBP14, FKBP5, FKBP7, FKBP9, FLNA, FLNC, FMC1, FMOD, FN1, FOS, FOXD1, FOXM1, FPGT, FREM2, FRMD3, FRMD6, FSAF1, FSTL1, FTSJ3, FUCA2, FXYD5, FYB1, FYN, FZD2, FZD5, FZD6, FZD7, G0S2, G6PC3, GAA, GABPA, GADD45A, GADD45G, GAL3ST4, GALNT1, GALNT10, GALNT15, GALNT2, GALR1, GANAB, GAR1, GART, GAS1, GAS2L3, GASK1A, GATAD1, GBE1, GBP1, GBP2, GBP3, GEM, GFAP, GGH, GGT5, GIMAP2, GINS1, GINS3, GJB2, GJC1, GLA, GLDC, GLIPR1, GLIPR2, GLIS2, GLIS3, GLMP, GMFG, GMNN, GMPR, GNA12, GNA13, GNAI3, GNB2, GNB4, GNG12, GNG5, GNL2, GNS, GOLIM4, GORAB, GPC1, GPC4, GPC6, GPNMB, GPR161, GPR34, GPR65, GPX1, GPX3, GPX7, GPX8, GRB10, GRN, GSAP, GSDME, GSTK1, GSTP1, GTF2H2C, GTF2H2C_2, GTF2I, GTF2IRD2, GUCD1, GUSB, GYG2, GYS1, H1-2, H2AC19, H2AZ1, H2AZ2, H2BC12, H2BC12L, H4C11, HAMP, HAS2, HAT1, HAUS1, HAUS3, HAUS6, HAUS8, HCK, HCLS1, HDAC1, HEATR5A, HELLS, HERC5, HERPUD2, HES6, HEXB, HEY1, HIF1A, HILPDA, HIP1, HJURP, HK2, HLA-A, HLA-B, HLA-C, HLA-DMA, HLA-DMB, HLA-DPA1, HLA-DPB1, HLA-DQB1, HLA-DRA, HLA-DRB1, HLA-E, HLA-F, HLA-G, HLX, HMG20B, HMGB2, HMGN1, HMMR, HMOX1, HNRNPA2B1, HNRNPAB, HNRNPF, HNRNPH1, HNRNPUL1, HOMER3, HOXA10, HOXA10-HOXA9, HOXA3, HOXA5, HOXA7, HOXB2, HOXB3, HOXC10, HOXC4, HOXC6, HOXD10, HOXD8, HP, HPS5, HPSE, HS3ST3A1, HS3ST3B1, HSD17B10, HSP90B1, HSPA6, HSPB1, HSPG2, HYAL2, HYCC1, IBSP, ID1, ID3, ID4, IDH1, IER5, IFI16, IFI30, IFI35, IFI44, IFI44L, IFI6, IFIT3, IFITM3, IFRD1, IGDCC4, IGF2BP2, IGF2BP3, IGFBP2, IGFBP3, IGFBP4, IGFBP5, IGFBP7, IGFLR1, IKBIP, IKBKB, IL10RA, IL10RB, IL13RA1, IL13RA2, IL17RD, IL18, IL1RAP, ILF2, ILF3, IMPDH2, INAVA, INHBB, INPPL1, INTS12, INTS13, IPO4, IQGAP1, IQGAP2, IRAK1, IRAK4, IRF7, IRF9, IRX1, IRX3, ISG15, ISG20, ITGA2, ITGA4, ITGA5, ITGA6, ITGA7, ITGAV, ITGB1, ITGB2, ITGB3BP, ITGB4, ITGB8, ITPA, ITPR2, ITPRID2, ITPRIPL2, JAG1, JAM2, JUN, KANSL1, KARS1, KATNA1, KCNE4, KCTD11, KCTD12, KCTD20, KCTD3, KDELR1, KDELR2, KIAA0040, KIF11, KIF14, KIF15, KIF18A, KIF18B, KIF20A, KIF23, KIF2C, KIF4A, KLF6, KLHDC8A, KLHL13, KLHL7, KNTC1, KPNA2, KRCC1, KRT10, L3HYPDH, LAIR1, LAMA2, LAMA4, LAMA5, LAMB1, LAMB2, LAMC1, LAP3, LAPTM4A, LAPTM4B, LAPTM5, LATS2, LBR, LDLRAD3, LFNG, LGALS1, LGALS3, LGALS3BP, LGALS9, LHFPL2, LHFPL6, LIFR, LIG1, LIMA1, LIMS4, LIPG, LIX1L, LMNB1, LMNB2, LMO2, LOC101927345, LOC102724250, LOX, LOXL1, LOXL3, LPCAT1, LPL, LPP, LRIG3, LRP10, LRR1, LRRC17, LRRC58, LRRCC1, LRRN1, LRRN4CL, LSM2, LSM5, LSM7, LSM8, LTBP1, LTBP3, LTF, LUM, LXN, LY75-CD302, LY96, LYAR, LYN, LYPD1, LYPLA1, LYSET, LYZ, MAD2L1, MAD2L2, MAFB, MAFF, MAGT1, MALT1, MAML2, MAN2B1, MANF, MAP1LC3C, MAP3K1, MAP3K20, MAP3K7CL, MAP3K8, MAPK7, MAPKAPK2, MAPRE1, MARCKS, MAT2A, MAVS, MBD6, MCC, MCL1, MCM10, MCM2, MCM3, MCM5, MCM7, MCM8, MCUB, MDK, MDM2, MED1, MELK, MEOX2, MEST, METRN, METTL1, METTL23, METTL2A, METTL3, MFAP2, MFSD1, MGARP, MGME1, MGP, MICB, MID1, MIS12, MIS18A, MITD1, MIX23, MKI67, MKLN1, MLEC, MMP14, MMP7, MMP9, MND1, MNDA, MNS1, MOB1A, MORC4, MOV10, MPLKIP, MRC2, MREG, MRPS17, MS4A4A, MS4A6A, MS4A7, MSANTD2, MSI2, MSN, MSR1, MSTN, MT-ND6, MT1X, MT2A, MTHFD2, MTMR11, MVB12A, MVP, MX1, MXRA5, MYC, MYD88, MYO1F, MYOF, N4BP2, NAMPT, NASP, NAT1, NBEAL1, NBPF10, NBPF20, NBPF26, NCAPD2, NCAPG, NCAPG2, NCAPH, NCF2, NCF4, NCOA3, NDC1, NDC80, NECAP2, NEDD1, NEDD4, NEDD9, NEK2, NEMP1, NES, NEXN, NFIA, NFIL3, NFKBIA, NFKBIZ, NIBAN1, NID1, NID2, NIP7, NIPSNAP2, NKIRAS2, NKTR, NLRC5, NMB, NME1-NME2, NME4, NME6, NMI, NOC3L, NOL11, NOL8, NOM1, NONO, NOTCH1, NOTCH2, NOVA1, NOX4, NPC2, NPL, NPNT, NRAS, NRP1, NRP2, NT5DC2, NTN1, NUBP1, NUDT1, NUF2, NUP107, NUP155, NUP160, NUP205, NUP35, NUP37, NUP43, NUP85, NUPR1, NUSAP1, NXT1, NXT2, OAS1, ODC1, ODF2, ODR4, OFD1, OIP5, OLFML2A, OLFML2B, OLFML3, ORMDL2, OS9, OSBPL11, OSBPL3, OSGEPL1, OSMR, OST4, OSTC, OXTR, P2RY1, P3H1, P3H4, P4HB, PABPC1L, PABPC3, PAG1, PAICS, PALLD, PARP12, PARP4, PARP9, PAXBP1, PAXIP1, PBDC1, PBK, PBX3, PCDH18, PCDHB11, PCDHB16, PCDHB5, PCDHB7, PCDHB9, PCDHGA3, PCDHGA4, PCDHGA8, PCDHGC3, PCLAF, PCNA, PCOLCE, PCOLCE2, PCSK5, PCTP, PDGFC, PDIA4, PDIA6, PDLIM1, PDLIM3, PDLIM5, PDPN, PFN1, PGGT1B, PGLS, PGM2, PGM3, PHB1, PHC2, PHF19, PHLDA1, PHOSPHO2, PIGW, PIMREG, PINLYP, PIPOX, PIRT, PKN1, PKN2, PLA2G2A, PLA2G4A, PLAAT4, PLAC8, PLAT, PLAU, PLBD1, PLEKHA4, PLEKHF2, PLEKHG1, PLGRKT, PLIN2, PLIN3, PLOD1, PLOD2, PLOD3, PLP2, PLSCR1, PLTP, PLVAP, PMP2, PNP, POC1B-GALNT4, PODXL, POGLUT2, POGLUT3, POLA1, POLD2, POLE2, POLQ, POLR2G, POLR2J, PON2, POP5, POR, POSTN, POT1, POU3F2, PPFIA1, PPIB, PPIC, PPP1R14B, PPP1R18, PPP1R35, PPP1R3B, PPP4C, PPP4R1, PRC1, PRDX4, PRELID3B, PRIM2, PRIMPOL, PRKD1, PRKD2, PRKD3, PRKX, PRMT3, PROM1, PROS1, PRPF3, PRPF38B, PRPF40A, PRR11, PRRC1, PRRX1, PRSS23, PRXL2C, PSENEN, PSMB8, PSMB9, PSMC3IP, PSME1, PSPH, PSRC1, PTAR1, PTGFRN, PTGS1, PTN, PTPN12, PTPN13, PTPRC, PTPRZ1, PTTG1, PTTG1IP, PTX3, PUS7, PXDC1, PXDN, PXN, PYCARD, PYGL, QNG1, QSER1, RAB13, RAB27A, RAB29, RAB31, RAB34, RAB8A, RAB9A, RACGAP1, RAD51AP1, RAD54B, RAI14, RALA, RALY, RAMP1, RAP1B, RARRES2, RASEF, RASSF4, RAVER1, RB1, RBAK, RBBP8, RBM28, RBM3, RBM38, RBM39, RBM6, RBMS1, RBP1, RCAN1, RCC2, RCN1, RDH10, RDX, RECQL, RELA, RELL1, REV3L, RFC2, RFC4, RFWD3, RFX2, RFX4, RFXANK, RGMA, RGS1, RHOBTB3, RHOC, RHOJ, RHOQ, RHPN2, RIT1, RMDN1, RMI1, RNASE2, RNASE4, RNASE6, RNASEH2A, RND2, RND3, RNF114, RNF135, RNF180, RNF19A, RNF213, RNFT1, RNPEP, RO60, ROMO1, RP2, RP9, RPE65, RPGR, RPL12, RPL22L1, RPL26L1, RPL27A, RPL29, RPL35, RPL8, RPLP0, RPN1, RPN2, RPS19, RPS21, RPS27L, RPS3, RPS5, RRAS, RRAS2, RRM1, RRM2, RSAD2, RSPRY1, RTP4, RUBCNL, RUMY1, RUVBL1, RXYLT1, RYK, S100A10, S100A11, S100A16, S100A2, S100A4, S100A6, S100A8, S100A9, S100PBP, S1PR3, SAA2, SACK1D, SALL1, SALL3, SAMD9, SAMD9L, SAMHD1, SAMSN1, SAP30, SAT1, SAXO6, SCAF11, SCARA3, SCIN, SCP2, SCUBE2, SDC3, SDCBP, SDF2L1, SDF4, SDSL, SEC11A, SEC24A, SEC61A1, SEC61G, SELENON, SELENOS, SEMA5A, SEMA6A, SERBP1, SERPINA1, SERPINA3, SERPINE1, SERPING1, SERPINH1, SESN2, SETD6, SF3B4, SFRP4, SGO2, SH3GLB1, SH3PXD2B, SHC1, SHCBP1, SHD, SHMT2, SHOX2, SIGLEC10, SINHCAF, SKA2, SLA, SLAMF8, SLC15A3, SLC16A1, SLC16A4, SLC1A3, SLC25A1, SLC25A13, SLC25A39, SLC25A43, SLC26A2, SLC27A3, SLC2A10, SLC30A7, SLC35A4, SLC35D1, SLC35F2, SLC38A6, SLC39A1, SLC39A14, SLC39A6, SLC39A7, SLC3A2, SLC40A1, SLC43A3, SLC47A2, SLC4A2, SLC52A2, SLC6A9, SLC75A1, SLC7A7, SLFN11, SLPI, SMAD1, SMAD5, SMARCC1, SMC2, SMC3, SMC4, SMC5, SMIM15, SMIM3, SMIM30, SMO, SMURF2, SNAI2, SNAP23, SNAPC1, SNCAIP, SNRPA, SNRPB, SNRPD3, SNRPE, SNRPF, SNRPG, SNX7, SOAT1, SOCS2, SOD2, SOWAHC, SOX11, SOX2, SOX4, SOX9, SP1, SP100, SP110, SPAG1, SPARC, SPATA6, SPC25, SPDYE2, SPDYE2B, SPNS1, SPOCD1, SPP1, SPPL2A, SPRY1, SPRY4, SPTSSA, SQOR, SRA1, SRBD1, SRFBP1, SRGAP1, SRGAP2, SRGN, SRI, SRPX, SRPX2, SS18, SSR1, SSR2, SSR4, SSRP1, ST8SIA4, STAB1, STAG1, STAG2, STAT1, STAT3, STEAP3, STIL, STK10, STK17A, STK3, STK33, STK36, STMP1, STON1, STT3A, SUCLG2, SUCO, SULF1, SULF2, SULT1C4, SUMF1, SUMF2, SYNC, SYNCRIP, SYPL1, SYTL4, TACC3, TAF15, TAF1A, TAGLN, TAGLN2, TANC1, TANK, TAP1, TBCCD1, TCEAL9, TCF12, TCF19, TCF7L1, TCIM, TCIRG1, TDG, TEAD1, TEFM, TENT2, TENT5A, TEP1, TEX10, TFPI, TGFB1I1, TGFB2, TGFBI, TGFBR1, TGIF1, TGIF2, THOC2, TIGAR, TIGD1, TIMELESS, TIMP1, TIMP3, TIMP4, TIPARP, TIPIN, TLCD3A, TLR1, TLR2, TLR3, TM9SF1, TMBIM4, TMBIM6, TMCO1, TMED9, TMEM100, TMEM123, TMEM131L, TMEM138, TMEM147, TMEM158, TMEM168, TMEM176A, TMEM176B, TMEM209, TMEM218, TMEM248, TMEM255A, TMEM267, TMEM35B, TMEM45A, TMEM71, TMPO, TMPPE, TMSB15B, TMT1B, TMX1, TNC, TNFAIP3, TNFAIP6, TNFAIP8, TNFRSF10B, TNFRSF11B, TNFRSF12A, TNFRSF19, TNFRSF1A, TNFRSF1B, TNFSF13B, TNIP2, TNPO1, TOB2, TOP1, TOP2A, TP53, TP53I3, TPR, TPRKB, TPST1, TPX2, TRA2A, TRAF4, TRAM1, TREM1, TREM2, TRIB2, TRIM16, TRIM21, TRIM22, TRIM24, TRIM25, TRIM28, TRIM47, TRIM5, TRIM56, TRIM6, TRIO, TRIP10, TRIP13, TRIP6, TRMT13, TRMT5, TRPS1, TRRAP, TSEN34, TSPAN11, TSPAN12, TSPAN31, TSPAN4, TSPAN6, TSPO, TTC31, TTK, TUBB6, TWSG1, TXLNB, TXNIP, TYMS, TYROBP, UBALD2, UBD, UBE2C, UBE2L6, UBE2S, UBTD2, UCP2, UGDH, UHRF1, UNG, UNK, UPK3BL1, USP1, USP3, UST, UXT, VAMP5, VAMP8, VANGL2, VASP, VAT1, VAX2, VCAM1, VCAN, VEGFA, VEZF1, VGLL4, VIM, VKORC1, VMP1, VOPP1, VSIG4, WASF2, WASHC4, WDR1, WDR6, WDR73, WDR76, WDR83OS, WEE1, WIPI1, WLS, WNT5A, WRN, WWTR1, XAF1, XRN2, YAE1, YAP1, YBX1, YBX3, YEATS4, YES1, YIF1A, YKT6, YTHDF1, ZBED1, ZBED8, ZBTB20, ZBTB42, ZC3HAV1, ZC3HAV1L, ZC3HC1, ZDHHC15, ZEB1, ZFAND6, ZFP36L2, ZIC1, ZKSCAN5, ZMYM1, ZNF117, ZNF12, ZNF121, ZNF136, ZNF140, ZNF217, ZNF22, ZNF227, ZNF260, ZNF266, ZNF300, ZNF320, ZNF367, ZNF43, ZNF430, ZNF431, ZNF432, ZNF439, ZNF45, ZNF516, ZNF521, ZNF558, ZNF559, ZNF561, ZNF566, ZNF587B, ZNF600, ZNF608, ZNF621, ZNF649, ZNF677, ZNF678, ZNF680, ZNF700, ZNF713, ZNF738, ZNF765, ZNF766, ZNF83, ZNF850, ZNHIT1, ZSCAN21, ZWINT, ZYX
Column: Table2.xlsx-Supplementary_Table_7-GSE4290_DEGs_Up

Paper: PMC12604987 (part 2 of 4)
